Paper: PMC6854708 (part 5 of 17)
Source: Rummagene, which extracts columns of genes from supplementary tables. Genes are given as human symbols even where the study used another organism, and not in the table's order.

Column: 12920_2019_586_MOESM8_ESM.xlsx-gene_by_patient-Unnamed_265
Caption: different sizes of differentially expressed genes for different patients (Fig. 4a and Additional file **8**)  Additional file 8: Table S7. IDASeq analysis
Genes (11): FTCD, KNG1, RAB34, RAB3B, TMT1B, CH25H, KLHL6, CCND2, FSTL1, PDP1, PPT2

Column: 12920_2019_586_MOESM8_ESM.xlsx-gene_by_patient-Unnamed_266
Caption: different sizes of differentially expressed genes for different patients (Fig. 4a and Additional file **8**)  Additional file 8: Table S7. IDASeq analysis
Genes (11): FBLN2, INHBE, HEMK2, SLC2A3, ADAMTS10, CD2, PTK7, FGL1, ADGRG2, AKT3, CPAP

Column: 12920_2019_586_MOESM8_ESM.xlsx-gene_by_patient-Unnamed_267
Caption: different sizes of differentially expressed genes for different patients (Fig. 4a and Additional file **8**)  Additional file 8: Table S7. IDASeq analysis
Genes (10): SEMA4B, SPNS2, HCAR2, SPP2, DAAM2, ANXA13, SLC9A9, LAMC3, PPP1R3C, MUC1

Column: 12920_2019_586_MOESM8_ESM.xlsx-gene_by_patient-Unnamed_268
Caption: different sizes of differentially expressed genes for different patients (Fig. 4a and Additional file **8**)  Additional file 8: Table S7. IDASeq analysis
Genes (11): PDIK1L, TTN, NXPE3, PPDPF, RIPOR2, GIPC2, PRELP, PSTPIP2, NPR3, MSR1, ARG2

Column: 12920_2019_586_MOESM8_ESM.xlsx-gene_by_patient-Unnamed_269
Caption: different sizes of differentially expressed genes for different patients (Fig. 4a and Additional file **8**)  Additional file 8: Table S7. IDASeq analysis
Genes (11): KLC4, GSTA4, EPHA7, FOSL2, CNTN1, SLC25A24, TDRD1, HLA-DOA, ABHD6, C1R, NAV3

Column: 12920_2019_586_MOESM8_ESM.xlsx-gene_by_patient-Unnamed_270
Caption: different sizes of differentially expressed genes for different patients (Fig. 4a and Additional file **8**)  Additional file 8: Table S7. IDASeq analysis
Genes (11): SOX5, ID3, ZNF486, TPSAB1, KMO, PLAT, TTR, SPP2, GPR160, QSOX1, AKR1C2

Column: 12920_2019_586_MOESM8_ESM.xlsx-gene_by_patient-Unnamed_271
Caption: different sizes of differentially expressed genes for different patients (Fig. 4a and Additional file **8**)  Additional file 8: Table S7. IDASeq analysis
Genes (10): MPV17L, TTLL6, COBL, S100A4, ITGA4, GNPDA1, ENPP5, LBH, RAP2B, RAB40B

Column: 12920_2019_586_MOESM8_ESM.xlsx-gene_by_patient-Unnamed_272
Caption: different sizes of differentially expressed genes for different patients (Fig. 4a and Additional file **8**)  Additional file 8: Table S7. IDASeq analysis
Genes (11): COL1A2, GPC6, NALCN, MAPK12, PCDHB3, SESN3, EEIG1, ACTG2, FHL2, MUC20, TGM2

Column: 12920_2019_586_MOESM8_ESM.xlsx-gene_by_patient-Unnamed_273
Caption: different sizes of differentially expressed genes for different patients (Fig. 4a and Additional file **8**)  Additional file 8: Table S7. IDASeq analysis
Genes (11): HLA-DMB, SLAIN1, CLCN2, MYH10, SLC47A1, UGT1A1, GIMAP8, FMO4, TC2N, NUAK1, ADA2

Column: 12920_2019_586_MOESM8_ESM.xlsx-gene_by_patient-Unnamed_274
Caption: different sizes of differentially expressed genes for different patients (Fig. 4a and Additional file **8**)  Additional file 8: Table S7. IDASeq analysis
Genes (11): MARCO, FNTA, TRIM15, TNFRSF21, SDS, CACNA2D1, CLIC6, NQO1, TRIP13, SCN1A, GLRB

Column: 12920_2019_586_MOESM8_ESM.xlsx-gene_by_patient-Unnamed_275
Caption: different sizes of differentially expressed genes for different patients (Fig. 4a and Additional file **8**)  Additional file 8: Table S7. IDASeq analysis
Genes (10): PELI2, CPXM2, ARG1, PRDX6, ATP8B4, ZNF850, TMEM141, DDR2, HLA-DQB2, LIPC

Column: 12920_2019_586_MOESM8_ESM.xlsx-gene_by_patient-Unnamed_276
Caption: different sizes of differentially expressed genes for different patients (Fig. 4a and Additional file **8**)  Additional file 8: Table S7. IDASeq analysis
Genes (11): FCHO1, MSRB3, SACK1H, ACSS3, COL4A3, PCSK6, MYOF, SLC7A11, ITK, GPR180, PSPH

Column: 12920_2019_586_MOESM8_ESM.xlsx-gene_by_patient-Unnamed_277
Caption: different sizes of differentially expressed genes for different patients (Fig. 4a and Additional file **8**)  Additional file 8: Table S7. IDASeq analysis
Genes (11): ANKH, MYO7A, FSTL3, TIE1, MFSD6, NIBAN2, DOCK10, GCGR, WSCD1, IGF1R, ANGPTL4

Column: 12920_2019_586_MOESM8_ESM.xlsx-gene_by_patient-Unnamed_278
Caption: different sizes of differentially expressed genes for different patients (Fig. 4a and Additional file **8**)  Additional file 8: Table S7. IDASeq analysis
Genes (11): DYSF, MAP1A, COL8A1, ITGB7, HORMAD1, AP3M2, PIGS, TLR2, PDLIM3, LPAR1, DOCK4

Column: 12920_2019_586_MOESM8_ESM.xlsx-gene_by_patient-Unnamed_279
Caption: different sizes of differentially expressed genes for different patients (Fig. 4a and Additional file **8**)  Additional file 8: Table S7. IDASeq analysis
Genes (11): BOK, SMLR1, LTBP3, SCARA5, DIRAS2, FGA, TMC8, CD4, SALL2, PTPRE, ECH1

Column: 12920_2019_586_MOESM8_ESM.xlsx-gene_by_patient-Unnamed_280
Caption: different sizes of differentially expressed genes for different patients (Fig. 4a and Additional file **8**)  Additional file 8: Table S7. IDASeq analysis
Genes (11): CLEC2B, MS4A4A, FURIN, TMOD2, ADAMTS2, SOX6, GHR, ATG9A, NLRP2, ONECUT1, F8

Column: 12920_2019_586_MOESM8_ESM.xlsx-gene_by_patient-Unnamed_281
Caption: different sizes of differentially expressed genes for different patients (Fig. 4a and Additional file **8**)  Additional file 8: Table S7. IDASeq analysis
Genes (11): PFKFB1, PDE4B, RGS17, GPAM, ALDH5A1, P3H3, COLEC12, RECK, COLEC11, PROSER1, CYS1

Column: 12920_2019_586_MOESM8_ESM.xlsx-gene_by_patient-Unnamed_282
Caption: different sizes of differentially expressed genes for different patients (Fig. 4a and Additional file **8**)  Additional file 8: Table S7. IDASeq analysis
Genes (11): TNFAIP3, SGK2, TESC, CD22, LMCD1, PCDH17, GALM, BCL2L10, UGT1A10, KPNA7, CYP3A43

Column: 12920_2019_586_MOESM8_ESM.xlsx-gene_by_patient-Unnamed_283
Caption: different sizes of differentially expressed genes for different patients (Fig. 4a and Additional file **8**)  Additional file 8: Table S7. IDASeq analysis
Genes (11): TMEM68, PDLIM7, CHST11, PPDPF, MELTF, SEMA3G, DNASE1L3, RELN, MFSD2A, KCNT2, FUT8

Column: 12920_2019_586_MOESM8_ESM.xlsx-gene_by_patient-Unnamed_284
Caption: different sizes of differentially expressed genes for different patients (Fig. 4a and Additional file **8**)  Additional file 8: Table S7. IDASeq analysis
Genes (11): TSHZ2, QPRT, KCNJ15, ASPN, SERINC2, AP1M2, CD44, EPS8L3, MCTP1, GOT2, IER2

Column: 12920_2019_586_MOESM8_ESM.xlsx-gene_by_patient-Unnamed_285
Caption: different sizes of differentially expressed genes for different patients (Fig. 4a and Additional file **8**)  Additional file 8: Table S7. IDASeq analysis
Genes (11): ORM1, FBXW11, IFI44, CAPG, ENG, GAL3ST1, APOA2, AOAH, CCN4, VSIG1, HMGA1

Column: 12920_2019_586_MOESM8_ESM.xlsx-gene_by_patient-Unnamed_286
Caption: different sizes of differentially expressed genes for different patients (Fig. 4a and Additional file **8**)  Additional file 8: Table S7. IDASeq analysis
Genes (11): SLC37A1, GPAM, ST6GAL2, FZD7, SLC25A46, SLC4A7, FAM234B, CHPT1, CCDC102B, PTPRC, CHI3L1

Column: 12920_2019_586_MOESM8_ESM.xlsx-gene_by_patient-Unnamed_287
Caption: different sizes of differentially expressed genes for different patients (Fig. 4a and Additional file **8**)  Additional file 8: Table S7. IDASeq analysis
Genes (11): ALPK3, C6orf132, UBQLN2, GSTP1, VWDE, DCDC1, DDR1, MOCS1, TUBB6, DGAT2, SLC25A15

Column: 12920_2019_586_MOESM8_ESM.xlsx-gene_by_patient-Unnamed_288
Caption: different sizes of differentially expressed genes for different patients (Fig. 4a and Additional file **8**)  Additional file 8: Table S7. IDASeq analysis
Genes (11): OLR1, PIK3C2G, ARHGEF6, ANTXR1, ZFP36, CGN, PAN3, GLIS3, TCF3, SULT1C4, CYP39A1

Column: 12920_2019_586_MOESM8_ESM.xlsx-gene_by_patient-Unnamed_289
Caption: different sizes of differentially expressed genes for different patients (Fig. 4a and Additional file **8**)  Additional file 8: Table S7. IDASeq analysis
Genes (11): PDE5A, MACROH2A2, WNK2, LRP1B, G6PC1, PFKFB1, STAT6, RPGR, MEST, GIMAP5, STON1

Column: 12920_2019_586_MOESM8_ESM.xlsx-gene_by_patient-Unnamed_290
Caption: different sizes of differentially expressed genes for different patients (Fig. 4a and Additional file **8**)  Additional file 8: Table S7. IDASeq analysis
Genes (11): WASHC2A, CDHR5, GP2, ITGA8, PCOLCE, NIPSNAP1, TRMT9B, SHH, CDK19, BTK, SEMA6B

Column: 12920_2019_586_MOESM8_ESM.xlsx-gene_by_patient-Unnamed_291
Caption: different sizes of differentially expressed genes for different patients (Fig. 4a and Additional file **8**)  Additional file 8: Table S7. IDASeq analysis
Genes (11): COTL1, IL32, TMEM150B, IL17RE, FGL2, SLC1A7, CYTIP, FABP1, PPP2R2B, ANG, SPX

Column: 12920_2019_586_MOESM8_ESM.xlsx-gene_by_patient-Unnamed_292
Caption: different sizes of differentially expressed genes for different patients (Fig. 4a and Additional file **8**)  Additional file 8: Table S7. IDASeq analysis
Genes (11): NDST1, BAG2, CCN1, COL14A1, ST8SIA3, ITGA3, FHIT, TRPS1, PDE5A, ZDHHC2, GSTP1

Column: 12920_2019_586_MOESM8_ESM.xlsx-gene_by_patient-Unnamed_293
Caption: different sizes of differentially expressed genes for different patients (Fig. 4a and Additional file **8**)  Additional file 8: Table S7. IDASeq analysis
Genes (11): CLEC7A, IRAG1, ZNF770, BHMT2, CYRIA, PTPRB, DGKE, CDH6, PDIA2, ENC1, ENPP1

Column: 12920_2019_586_MOESM8_ESM.xlsx-gene_by_patient-Unnamed_294
Caption: different sizes of differentially expressed genes for different patients (Fig. 4a and Additional file **8**)  Additional file 8: Table S7. IDASeq analysis
Genes (11): SKA3, TNS2, PTPA, LRRC31, AFP, BEND7, DBN1, ATP2B4, TSPAN1, SMURF1, KIAA0040

Column: 12920_2019_586_MOESM8_ESM.xlsx-gene_by_patient-Unnamed_295
Caption: different sizes of differentially expressed genes for different patients (Fig. 4a and Additional file **8**)  Additional file 8: Table S7. IDASeq analysis
Genes (11): MNDA, CDCA7, KLHL29, TFF2, DNAAF4, INPP4B, TTPAL, EFEMP2, SCAND3, ECHDC3, ZNF468

Column: 12920_2019_586_MOESM8_ESM.xlsx-gene_by_patient-Unnamed_296
Caption: different sizes of differentially expressed genes for different patients (Fig. 4a and Additional file **8**)  Additional file 8: Table S7. IDASeq analysis
Genes (11): ZNF300, ATP11A, PDE4B, ATG10, ADIRF, TUB, SLC7A11, ANGPTL1, TSPAN4, COL7A1, S100A11

Column: 12920_2019_586_MOESM8_ESM.xlsx-gene_by_patient-Unnamed_297
Caption: different sizes of differentially expressed genes for different patients (Fig. 4a and Additional file **8**)  Additional file 8: Table S7. IDASeq analysis
Genes (11): GPC6, PLCL1, NAV1, LGALS7, CIP2A, CLSTN2, PHGDH, YBX3, IGSF1, CD14, SSBP2

Column: 12920_2019_586_MOESM8_ESM.xlsx-gene_by_patient-Unnamed_298
Caption: different sizes of differentially expressed genes for different patients (Fig. 4a and Additional file **8**)  Additional file 8: Table S7. IDASeq analysis
Genes (11): ZEB2, COLGALT2, CTSS, MECOM, SLC15A1, PAMR1, TLR4, INSIG1, PCK1, ADI1, CCR2

Column: 12920_2019_586_MOESM8_ESM.xlsx-gene_by_patient-Unnamed_299
Caption: different sizes of differentially expressed genes for different patients (Fig. 4a and Additional file **8**)  Additional file 8: Table S7. IDASeq analysis
Genes (11): PCMTD1, SUPV3L1, AQP1, KLF15, ARHGEF17, G6PD, HOXB3, PLA2R1, EEPD1, ZBTB7C, KCNAB2

Column: 12920_2019_586_MOESM8_ESM.xlsx-gene_by_patient-Unnamed_300
Caption: different sizes of differentially expressed genes for different patients (Fig. 4a and Additional file **8**)  Additional file 8: Table S7. IDASeq analysis
Genes (11): SASH3, PFKFB4, ARMCX3, TMEM119, CD2, COL12A1, FOXA2, SLFN13, KCNJ8, ITGA2, GLRX

Column: 12920_2019_586_MOESM8_ESM.xlsx-gene_by_patient-Unnamed_301
Caption: different sizes of differentially expressed genes for different patients (Fig. 4a and Additional file **8**)  Additional file 8: Table S7. IDASeq analysis
Genes (11): ESR1, BNC2, BRCA2, ITGA2, VASH2, MALL, GRIK2, F2R, CHST9, GGT5, ZG16

Column: 12920_2019_586_MOESM8_ESM.xlsx-gene_by_patient-Unnamed_302
Caption: different sizes of differentially expressed genes for different patients (Fig. 4a and Additional file **8**)  Additional file 8: Table S7. IDASeq analysis
Genes (11): ATF3, AMHR2, KIF21B, KLHDC7A, COL3A1, ZC3H12A, WNK2, C1QA, TNFRSF1B, GXYLT2, CDKL5

Column: 12920_2019_586_MOESM8_ESM.xlsx-gene_by_patient-Unnamed_303
Caption: different sizes of differentially expressed genes for different patients (Fig. 4a and Additional file **8**)  Additional file 8: Table S7. IDASeq analysis
Genes (11): CEP126, IL10RA, MEI4, NEDD9, SPRY1, EID3, RASSF2, TST, TADA2B, HOXC8, ZHX3

Column: 12920_2019_586_MOESM8_ESM.xlsx-gene_by_patient-Unnamed_304
Caption: different sizes of differentially expressed genes for different patients (Fig. 4a and Additional file **8**)  Additional file 8: Table S7. IDASeq analysis
Genes (10): PGBD5, BICDL2, MAMDC4, SNRPN, WTIP, ITGA4, CFHR1, CCDC102B, TSPAN13, PRICKLE2

Column: 12920_2019_586_MOESM8_ESM.xlsx-gene_by_patient-Unnamed_305
Caption: different sizes of differentially expressed genes for different patients (Fig. 4a and Additional file **8**)  Additional file 8: Table S7. IDASeq analysis
Genes (11): ABCB6, EVPL, ADHFE1, BDKRB2, SSC5D, DCAF8L2, DSG1, COL10A1, SPART, FLNA, FST

Column: 12920_2019_586_MOESM8_ESM.xlsx-gene_by_patient-Unnamed_306
Caption: different sizes of differentially expressed genes for different patients (Fig. 4a and Additional file **8**)  Additional file 8: Table S7. IDASeq analysis
Genes (11): IRF4, MGAT4A, PLEK, PGC, CREB3L1, CRYAA, FADS3, GIMAP6, LARGE2, PLCE1, ACAN

Column: 12920_2019_586_MOESM8_ESM.xlsx-gene_by_patient-Unnamed_307
Caption: different sizes of differentially expressed genes for different patients (Fig. 4a and Additional file **8**)  Additional file 8: Table S7. IDASeq analysis
Genes (10): GSTO2, C6, GLI3, CRYL1, CLEC7A, ITGA9, LRRC37A2, HVCN1, SPHK1, KIT

Column: 12920_2019_586_MOESM8_ESM.xlsx-gene_by_patient-Unnamed_308
Caption: different sizes of differentially expressed genes for different patients (Fig. 4a and Additional file **8**)  Additional file 8: Table S7. IDASeq analysis
Genes (10): POLG2, OVOL2, SEMA4A, RNF14, RIDA, SKA1, ENPP5, FGF14, FGL2, INPP5D

Column: 12920_2019_586_MOESM8_ESM.xlsx-gene_by_patient-Unnamed_309
Caption: different sizes of differentially expressed genes for different patients (Fig. 4a and Additional file **8**)  Additional file 8: Table S7. IDASeq analysis
Genes (11): PPP1R16B, MRPL36, FHIP1A, LMO7, FERMT3, RASGRP2, CRACD, MAGEC1, NNT, CHCHD7, VSTM4

Column: 12920_2019_586_MOESM8_ESM.xlsx-gene_by_patient-Unnamed_310
Caption: different sizes of differentially expressed genes for different patients (Fig. 4a and Additional file **8**)  Additional file 8: Table S7. IDASeq analysis
Genes (11): SPDEF, C1R, TIGIT, INHBA, SGTB, OSGIN1, TTN, ARHGAP8, GBP4, DGAT2, CD1A

Column: 12920_2019_586_MOESM8_ESM.xlsx-gene_by_patient-Unnamed_311
Caption: different sizes of differentially expressed genes for different patients (Fig. 4a and Additional file **8**)  Additional file 8: Table S7. IDASeq analysis
Genes (10): SPI1, TRIM71, SLC6A6, RASGRP2, KCNK1, DDR2, MUC5AC, SUSD5, MRPS28, ZNF175

Column: 12920_2019_586_MOESM8_ESM.xlsx-gene_by_patient-Unnamed_312
Caption: different sizes of differentially expressed genes for different patients (Fig. 4a and Additional file **8**)  Additional file 8: Table S7. IDASeq analysis
Genes (10): CIT, EGR1, GAS1, ETS1, ACKR1, OCIAD2, LRRC32, CNKSR2, NPR3, F12

Column: 12920_2019_586_MOESM8_ESM.xlsx-gene_by_patient-Unnamed_313
Caption: different sizes of differentially expressed genes for different patients (Fig. 4a and Additional file **8**)  Additional file 8: Table S7. IDASeq analysis
Genes (11): INF2, FOXR2, PSTPIP2, ARHGAP30, INPP4B, BATF, PANK1, RHOB, GYS2, C14orf132, TNFRSF11B

Column: 12920_2019_586_MOESM8_ESM.xlsx-gene_by_patient-Unnamed_314
Caption: different sizes of differentially expressed genes for different patients (Fig. 4a and Additional file **8**)  Additional file 8: Table S7. IDASeq analysis
Genes (11): SAMD11, STEAP4, SH3TC1, STAB1, ALDH7A1, SLC16A7, FZD5, KYNU, IGF1R, FAAH, CHST13

Column: 12920_2019_586_MOESM8_ESM.xlsx-gene_by_patient-Unnamed_315
Caption: different sizes of differentially expressed genes for different patients (Fig. 4a and Additional file **8**)  Additional file 8: Table S7. IDASeq analysis
Genes (11): RABL6, PRR15L, TIMP3, PARP6, DCAF8L1, FMO2, SCARB1, CYBB, SULF2, SELP, CDC42EP1

Column: 12920_2019_586_MOESM8_ESM.xlsx-gene_by_patient-Unnamed_316
Caption: different sizes of differentially expressed genes for different patients (Fig. 4a and Additional file **8**)  Additional file 8: Table S7. IDASeq analysis
Genes (11): SGCB, SOAT2, PTPN21, TDO2, HEG1, MT1X, B4GALT1, CXCL12, CCNJL, VCAN, ITGB4

Column: 12920_2019_586_MOESM8_ESM.xlsx-gene_by_patient-Unnamed_317
Caption: different sizes of differentially expressed genes for different patients (Fig. 4a and Additional file **8**)  Additional file 8: Table S7. IDASeq analysis
Genes (10): TGFA, NGFR, MMP14, GPT2, SEC24D, PRSS22, PLAAT3, GCNT3, LAMC2, PGLYRP2

Column: 12920_2019_586_MOESM8_ESM.xlsx-gene_by_patient-Unnamed_318
Caption: different sizes of differentially expressed genes for different patients (Fig. 4a and Additional file **8**)  Additional file 8: Table S7. IDASeq analysis
Genes (11): JPT1, APOA1, FXYD1, PDLIM1, ATG4A, ADCYAP1, TSPAN6, SELP, ALYREF, TUBA1A, SFI1

Column: 12920_2019_586_MOESM8_ESM.xlsx-gene_by_patient-Unnamed_319
Caption: different sizes of differentially expressed genes for different patients (Fig. 4a and Additional file **8**)  Additional file 8: Table S7. IDASeq analysis
Genes (10): SLC25A36, C2CD4A, SERPIND1, EFNB1, PRMT6, FAM81A, ARHGEF28, CPS1, ZNF626, PMP22

Column: 12920_2019_586_MOESM8_ESM.xlsx-gene_by_patient-Unnamed_320
Caption: different sizes of differentially expressed genes for different patients (Fig. 4a and Additional file **8**)  Additional file 8: Table S7. IDASeq analysis
Genes (11): CD68, LAPTM5, TPD52, DUSP5, FGFR3, DMD, CKB, SERPINA7, DNAJC6, CPT1C, AOC3

Column: 12920_2019_586_MOESM8_ESM.xlsx-gene_by_patient-Unnamed_321
Caption: different sizes of differentially expressed genes for different patients (Fig. 4a and Additional file **8**)  Additional file 8: Table S7. IDASeq analysis
Genes (11): TANC2, RBMS2, HOXA9, COXFA4L3, TPRG1, PTCHD3, HDAC9, IGIP, ACTA2, NWD2, AKT3

Column: 12920_2019_586_MOESM8_ESM.xlsx-gene_by_patient-Unnamed_322
Caption: different sizes of differentially expressed genes for different patients (Fig. 4a and Additional file **8**)  Additional file 8: Table S7. IDASeq analysis
Genes (11): POF1B, ARHGEF7, DLG2, CUEDC1, PTPN13, F13A1, SPSB1, COLEC11, GAS7, SERPINF2, GATA5

Column: 12920_2019_586_MOESM8_ESM.xlsx-gene_by_patient-Unnamed_323
Caption: different sizes of differentially expressed genes for different patients (Fig. 4a and Additional file **8**)  Additional file 8: Table S7. IDASeq analysis
Genes (11): HOXA3, SLC2A3, KLHL29, CADPS, OPLAH, NAT8, JAML, ZNF525, CRIP2, CREB3L1, STK10

Column: 12920_2019_586_MOESM8_ESM.xlsx-gene_by_patient-Unnamed_324
Caption: different sizes of differentially expressed genes for different patients (Fig. 4a and Additional file **8**)  Additional file 8: Table S7. IDASeq analysis
Genes (11): SACK1F, FMO1, FLNC, CXCL8, SLC20A2, FOS, GIMAP5, ZNF385B, TNFSF15, DOCK9, HDAC9

Column: 12920_2019_586_MOESM8_ESM.xlsx-gene_by_patient-Unnamed_325
Caption: different sizes of differentially expressed genes for different patients (Fig. 4a and Additional file **8**)  Additional file 8: Table S7. IDASeq analysis
Genes (11): C1QC, FOXRED2, SLFN5, DNAH12, GLIS3, EDNRB, UGT1A4, SLC16A2, C8orf34, PRKCZ, TTN

Column: 12920_2019_586_MOESM8_ESM.xlsx-gene_by_patient-Unnamed_326
Caption: different sizes of differentially expressed genes for different patients (Fig. 4a and Additional file **8**)  Additional file 8: Table S7. IDASeq analysis
Genes (11): SAMD9, SFRP1, MCF2L2, VSIG1, NDN, P2RY6, FGG, FBL, USP43, CDR2L, PLXNA3

Column: 12920_2019_586_MOESM8_ESM.xlsx-gene_by_patient-Unnamed_327
Caption: different sizes of differentially expressed genes for different patients (Fig. 4a and Additional file **8**)  Additional file 8: Table S7. IDASeq analysis
Genes (10): ADGRV1, CBX6, ITIH1, MEX3D, TANC2, PCDHGA9, SLC13A5, HKDC1, COL3A1, GPT

Column: 12920_2019_586_MOESM8_ESM.xlsx-gene_by_patient-Unnamed_328
Caption: different sizes of differentially expressed genes for different patients (Fig. 4a and Additional file **8**)  Additional file 8: Table S7. IDASeq analysis
Genes (11): MNDA, PRKCB, DQX1, CLSTN2, SLCO1B3, CHSY1, HLA-DMB, MTARC2, ADGRG7, FREM2, CLDN11

Column: 12920_2019_586_MOESM8_ESM.xlsx-gene_by_patient-Unnamed_329
Caption: different sizes of differentially expressed genes for different patients (Fig. 4a and Additional file **8**)  Additional file 8: Table S7. IDASeq analysis
Genes (11): LDB2, TMTC2, TLE1, RPS17, TGFBR3, TSC22D1, SLC27A5, NSMF, SEMA5A, CYB5R1, F2R

Column: 12920_2019_586_MOESM8_ESM.xlsx-gene_by_patient-Unnamed_330
Caption: different sizes of differentially expressed genes for different patients (Fig. 4a and Additional file **8**)  Additional file 8: Table S7. IDASeq analysis
Genes (11): BACE2, EMILIN1, FAM171B, CCND1, PEG10, MAOA, MS4A6A, TLCD4, SEMA5A, DGKH, STEAP1B

Column: 12920_2019_586_MOESM8_ESM.xlsx-gene_by_patient-Unnamed_331
Caption: different sizes of differentially expressed genes for different patients (Fig. 4a and Additional file **8**)  Additional file 8: Table S7. IDASeq analysis
Genes (11): RNASET2, ACAN, PCTP, CSTPP1, TM4SF1, MLXIPL, RIN1, EPHB3, TACSTD2, TMEM266, TJP1

Column: 12920_2019_586_MOESM8_ESM.xlsx-gene_by_patient-Unnamed_332
Caption: different sizes of differentially expressed genes for different patients (Fig. 4a and Additional file **8**)  Additional file 8: Table S7. IDASeq analysis
Genes (11): SLC51B, PLIN4, GCGR, KBTBD7, CCN1, H1-3, AOX1, ARHGEF17, CTSV, SLC7A11, MRNIP

Column: 12920_2019_586_MOESM8_ESM.xlsx-gene_by_patient-Unnamed_333
Caption: different sizes of differentially expressed genes for different patients (Fig. 4a and Additional file **8**)  Additional file 8: Table S7. IDASeq analysis
Genes (11): TBX2, TIMP2, ACOX3, SLC16A9, MYH14, DOCK8, CLMP, COL6A1, PKIB, SLC25A22, MICAL2

Column: 12920_2019_586_MOESM8_ESM.xlsx-gene_by_patient-Unnamed_334
Caption: different sizes of differentially expressed genes for different patients (Fig. 4a and Additional file **8**)  Additional file 8: Table S7. IDASeq analysis
Genes (11): RAI1, MUC5B, FGB, KDM5D, CDC20, KCNH6, PAH, ZNF716, IGLL5, IL2RG, IL10RA

Column: 12920_2019_586_MOESM8_ESM.xlsx-gene_by_patient-Unnamed_335
Caption: different sizes of differentially expressed genes for different patients (Fig. 4a and Additional file **8**)  Additional file 8: Table S7. IDASeq analysis
Genes (10): FCAMR, P4HA2, LRRC4C, TTR, EMILIN1, NDUFAF1, PHLDA2, F2RL2, MACC1, PRICKLE2

Column: 12920_2019_586_MOESM8_ESM.xlsx-gene_by_patient-Unnamed_336
Caption: different sizes of differentially expressed genes for different patients (Fig. 4a and Additional file **8**)  Additional file 8: Table S7. IDASeq analysis
Genes (11): GALNT15, IFI6, HLA-DRB1, CAMK4, UBXN10, ABI3BP, DNASE1, MCAM, SEL1L3, CBR1, WNT5A

Column: 12920_2019_586_MOESM8_ESM.xlsx-gene_by_patient-Unnamed_337
Caption: different sizes of differentially expressed genes for different patients (Fig. 4a and Additional file **8**)  Additional file 8: Table S7. IDASeq analysis
Genes (11): CD40, EBF1, SLC17A4, CGA, UBASH3B, COL4A1, LAMC3, ARV1, CCL20, AGMAT, TRPC1

Column: 12920_2019_586_MOESM8_ESM.xlsx-gene_by_patient-Unnamed_338
Caption: different sizes of differentially expressed genes for different patients (Fig. 4a and Additional file **8**)  Additional file 8: Table S7. IDASeq analysis
Genes (11): ACHE, USP18, PNPLA6, DAAM1, ZNF521, RTN4RL2, GGH, ARGLU1, GABRP, GLYCTK, CIITA

Column: 12920_2019_586_MOESM8_ESM.xlsx-gene_by_patient-Unnamed_339
Caption: different sizes of differentially expressed genes for different patients (Fig. 4a and Additional file **8**)  Additional file 8: Table S7. IDASeq analysis
Genes (11): EPHX1, ASGR1, SUSD2, SDS, UPP1, TMEM47, BRCA2, CHAC1, MEIOB, GABBR1, ZNF600

Column: 12920_2019_586_MOESM8_ESM.xlsx-gene_by_patient-Unnamed_340
Caption: different sizes of differentially expressed genes for different patients (Fig. 4a and Additional file **8**)  Additional file 8: Table S7. IDASeq analysis
Genes (11): BTBD3, PDGFRB, RBMS3, TRPM8, WASF3, LRCH2, FMO1, TRIM16, PTK7, PLEKHA4, CDKN2B

Column: 12920_2019_586_MOESM8_ESM.xlsx-gene_by_patient-Unnamed_341
Caption: different sizes of differentially expressed genes for different patients (Fig. 4a and Additional file **8**)  Additional file 8: Table S7. IDASeq analysis
Genes (11): PLAG1, LAMP3, CEP112, SLC25A24, SLC51A, CEP95, TMCC3, ARAP3, CAPN8, DERL3, PLAC8

Column: 12920_2019_586_MOESM8_ESM.xlsx-gene_by_patient-Unnamed_342
Caption: different sizes of differentially expressed genes for different patients (Fig. 4a and Additional file **8**)  Additional file 8: Table S7. IDASeq analysis
Genes (11): CYP2A7, ANKRD36C, TSPAN12, IGFBP7, F8, ARHGDIB, GOLT1A, NT5DC1, HEYL, C1orf210, ABCG1

Column: 12920_2019_586_MOESM8_ESM.xlsx-gene_by_patient-Unnamed_343
Caption: different sizes of differentially expressed genes for different patients (Fig. 4a and Additional file **8**)  Additional file 8: Table S7. IDASeq analysis
Genes (10): GLA, ANKZF1, SDHA, C6, MELK, ADAM12, ANXA3, TATDN1, PRCP, GATA6

Column: 12920_2019_586_MOESM8_ESM.xlsx-gene_by_patient-Unnamed_344
Caption: different sizes of differentially expressed genes for different patients (Fig. 4a and Additional file **8**)  Additional file 8: Table S7. IDASeq analysis
Genes (11): NES, ARHGEF6, MDFIC, FUT4, GZMK, KLF15, SYNE3, EPCAM, LYPD6, PLPPR2, CD86

Column: 12920_2019_586_MOESM8_ESM.xlsx-gene_by_patient-Unnamed_345
Caption: different sizes of differentially expressed genes for different patients (Fig. 4a and Additional file **8**)  Additional file 8: Table S7. IDASeq analysis
Genes (11): COL4A2, PAPPA2, RNASEL, NPNT, ITGB4, EPS8L3, SYNE1, SLC6A11, MXRA8, BHMT, MGLL

Column: 12920_2019_586_MOESM8_ESM.xlsx-gene_by_patient-Unnamed_346
Caption: different sizes of differentially expressed genes for different patients (Fig. 4a and Additional file **8**)  Additional file 8: Table S7. IDASeq analysis
Genes (11): KIF26B, SRGN, NAALADL2, ID4, ELOVL7, PCDHGA6, PTPRU, LTA4H, SLC19A3, SLC7A11, SEMA6A

Column: 12920_2019_586_MOESM8_ESM.xlsx-gene_by_patient-Unnamed_347
Caption: different sizes of differentially expressed genes for different patients (Fig. 4a and Additional file **8**)  Additional file 8: Table S7. IDASeq analysis
Genes (10): GPLD1, UGT1A1, CACNA2D1, PLBD1, PRSS35, FUT8, ERBB2, CLGN, CENPX, EDNRA

Column: 12920_2019_586_MOESM8_ESM.xlsx-gene_by_patient-Unnamed_348
Caption: different sizes of differentially expressed genes for different patients (Fig. 4a and Additional file **8**)  Additional file 8: Table S7. IDASeq analysis
Genes (11): CD22, DTNA, RAP1GDS1, UNC5C, SH3BGRL3, ARL14, CEACAM5, EML1, ZNF239, TCEAL8, CYP2C19

Column: 12920_2019_586_MOESM8_ESM.xlsx-gene_by_patient-Unnamed_349
Caption: different sizes of differentially expressed genes for different patients (Fig. 4a and Additional file **8**)  Additional file 8: Table S7. IDASeq analysis
Genes (11): PAPLN, FAM171A1, INHBA, SLC30A4, H4C16, CXCR4, MAPK10, ELF3, FLT4, PEX19, DGKA

Column: 12920_2019_586_MOESM8_ESM.xlsx-gene_by_patient-Unnamed_350
Caption: different sizes of differentially expressed genes for different patients (Fig. 4a and Additional file **8**)  Additional file 8: Table S7. IDASeq analysis
Genes (11): FSTL3, ELFN1, OLFML2B, MMP11, GEMIN5, TRPV4, NR2F1, TMEM45A, BMP2, ZMYM5, SERPINC1
